Source: Rummagene, which extracts columns of genes from supplementary tables. Genes are given as human symbols even where the study used another organism, and not in the table's order.

Genes (5): FXYD5, IFT122, POR, WAS, BCR
Column: nihms-1981659.nxml-Table_1-AmtrakStationCode_1

Paper: PMC11017125
